Paper: PMC11477454
Source: Rummagene, which extracts columns of genes from supplementary tables. Genes are given as human symbols even where the study used another organism, and not in the table's order.

Column: ijms-25-10548.nxml-Table_1-Metazoan_Homologues
Genes (11): CIRBP HNRNPA2B1 HNRNPA3 HNRNPF HNRNPR SRRM1 SRSF10 SRSF2 SRSF7 TRA2A TRA2B
